Paper: PMC5601032
Gene lists read by software from the paper's tables and supplementary files (Rummagene). Names were converted to human gene symbols, whatever the organism studied; row order is not kept.

Column: v1.xml-Table_3-Target
Genes (53): ABL2, ADCY9, APC2, ARF4, B4GALT3, BAG5, BCL2, BMI1, BRIP1, CADM2, CDC25A, CHL1, CUL5, CXCL12, ECM1, EGFR, EZH2, FGFR3, FOXC1, FOXM1, FOXO1, FOXO3, FOXO4, FZD7, GALNT7, HOXA10, HOXB3, HSPA5, MCL1, MET, MSI1, MT-CO2, MTDH, NRP2, PAX2, PDGFRA, PIK3CD, POU5F1, PTEN, PTP4A1, PTPN12, RUNX1, RUNX2, SDC1, SIX1, SOD2, STK11, TCEAL7, TCF7L2, TP53, VEGFA, XIAP, YAP1
